Paper: PMC7200636
Source: Rummagene, which extracts columns of genes from supplementary tables. Genes are given as human symbols even where the study used another organism, and not in the table's order.

Column: BST-48-463.nxml--E3_Ligase
Caption: role of SUMO during embryonic development highlighting the most recent studies related to organogenesis (**Table 2**)  SUMOylation components in developmental processesRNF212SENP2SENP3SENP7SENP1SENP5PIAS1, PIAS3
Genes (6): RNF212, SENP1, SENP2, SENP3, SENP5, SENP7
